Paper: PMC11109163 (part 3 of 3)
Source: Rummagene, which extracts columns of genes from supplementary tables. Genes are given as human symbols even where the study used another organism, and not in the table's order.

Column: 41467_2024_48436_MOESM4_ESM.xlsx-Supplementary_Data_4-Unnamed_2; 41467_2024_48436_MOESM6_ESM.xlsx-Figure_4B_SupFigure_3A_6A_6B-Unnamed_1
Genes (297): NAGS, PTGS2, TNFRSF9, IL16, KLRC1, MTTP, TRAF6, GTF2H1, UBQLN1, ADGRL2, HFE, IL17RA, CD209, LRRC75A, PFN1, IL32, THEM4, CD40, ANG, COL17A1, LGMN, STAG3, UGT1A7, NR4A1, EIF3L, CXCL8, RPL10, PDGFA, HLA-DQA1, SCD, RSL1D1, MAPT, PRKX, SLC2A1, CXCL2, CTSE, HLA-F, MAPK11, SPN, MIER3, F10, ALDH3B2, FOXM1, SMAD2, MAOB, TPST2, FGFR3, ERAP2, RPS19, ADCY9, NQO1, ISYNA1, SETD9, FURIN, MAP3K20, LAIR1, PEX13, CCND1, CCL4L2, UXS1, BRCA2, HPS3, CACNA1C, CST3, IL11, CPS1, AXIN1, KLRD1, ALKBH3, CXCL14, IFNAR2, PAIP1, PNPLA3, MT1G, HDAC9, LUM, HLA-DPA1, SNAPIN, HIF1A, DPP4, MAT2A, NCOR2, GUK1, CCND2, MUC4, ADCY1, MIA, ENO1, PSMD2, SULF1, IL20RB, ACTR2, JCHAIN, APOC2, VAMP1, TM4SF1, IL20RA, KRAS, SLC5A6, VHL, TMEM120B, MS4A1, RORA, EIF2AK2, PRKAA2, CDSN, POLR2H, COL5A1, CHST1, SLC5A9, CTSS, BCAT1, GNA14, ADAR, SOCS3, GPC3, RASGRP3, CA2, MICA, FOS, HNMT, CTF1, BGN, TMEM230, SFTPA2, IFNLR1, KANSL2, HLTF, ZNF519, IRAK3, TAP2, KLRC2, PIKFYVE, CAV2, TNFSF10, BLCAP, CD44, DDX6, NOS2, XPC, MMP11, DGKH, ACP1, SV2B, DUSP7, TGFBR2, CCL22, DPYD, CAST, AKAP5, STAT1, RPAP2, PIM1, POU2F1, UGT2A3, TIGIT, JMJD7-PLA2G4B, EGFR, GNB4, HLA-E, CCR4, ALG10B, CASP8, TNFRSF1B, FGF11, CIITA, RAPGEF4, RNASEL, RFXANK, DMBT1, RPS3, ZFP36L1, DUSP9, FGFR2, MT2A, MYH9, HNRNPD, HLA-DQA2, CD276, CTSA, ACACA, MECOM, IKZF2, MEX3B, PLA2G4B, TMEM130, SAMD15, ERAP1, EEF1B2, ASPA, PIAS2, SRP9, ZWINT, ARHGDIA, BTLA, CTSB, NTRK2, PSMD11, CASP7, HLA-C, PDGFRA, NEIL1, GNG2, ICOSLG, SHH, PPP1R11, PSMD8, HLA-B, XAF1, M1AP, TRPM3, PLAU, PDK4, CDC7, CNOT7, PLA2G4E, RAET1L, ANKRD29, PDE3B, DNMT1, EIF4G1, ZNF716, RUNX1T1, NT5E, SPP1, IRAG2, TYRP1, CCL28, GPN1, SMARCA5, HLA-DRB5, TNFRSF25, MET, RAP1B, TNFSF11, SLC1A7, ELP2, GRK2, MAPK13, MRE11, CDC25B, SOX4, RPL38, CBLB, NT5C3A, MTHFR, PODN, APEX1, LIMD1, CD74, PAICS, TNFAIP6, ST3GAL6, BRD2, RPL3, SHMT1, VAV3, CENPQ, SP140L, COL4A1, HLA-DRA, RAD18, CXCL5, RAET1E, ERCC4, DIS3, EME1, EPS15L1, CXCL6, APLNR, ITGBL1, CD1D, YWHAZ, RPS15, CCT5, CANX, JAG1, H2AC6, CDH11, ENTPD1, SLC5A3, NME1, PVRIG, HLA-DQB1, POSTN, CXCL9, PRKACA, TAPBP, IL33, ZNF850, ADAMTS17, EIF5A, C6orf136, COL10A1, PNLIPRP2, DUSP6, FOLR2
